Paper: PMC3241698
Source: Rummagene, which extracts columns of genes from supplementary tables. Genes are given as human symbols even where the study used another organism, and not in the table's order.

Column: pone.0029061.pdf-2-Unnamed_6
Genes (7): ELP1, CAPN3, PYGM, GNE, GAA, VCP, ANO5
